Gene lists read by software from the paper's tables and supplementary files (Rummagene). Names were converted to human gene symbols, whatever the organism studied; row order is not kept.

Genes (6): SLC17A1, SLC20A1, SLC20A2, SLC34A1, SLC34A2, SLC34A3
Column: v1.xml-Table_2-Gene

Paper: PMC3169301
